Gene lists read by software from the paper's tables and supplementary files (Rummagene). Names were converted to human gene symbols, whatever the organism studied; row order is not kept.

Genes (11): ABCA4, BEST1, CACNA1F, FAM161A, GUCY2D, NCF2, NRL, PRPF31, RDH12, RPGR, TJP2
Column: mv-v25-691.nxml--First_molecular_finding

Paper: PMC6857777
